Paper: PMC12466677
Source: Rummagene, which extracts columns of genes from supplementary tables. Genes are given as human symbols even where the study used another organism, and not in the table's order.

Column: animals-15-02676.nxml-Table_2-Gene_Name
Genes (9): BCL2 CASK CHD4 EPC2 FBXW7 GAPDH PCNA PTPN12 TRIP12
